Paper: PMC7701161
Source: Rummagene, which extracts columns of genes from supplementary tables. Genes are given as human symbols even where the study used another organism, and not in the table's order.

Column: ijn-15-9447.nxml--Gene
Caption: and can be used for NMs to realize cancer cell targeting, as summarized in **Table 3**  Transporters Used for Cancer Cell TargetingSLC22A5SLC6A14SLC7A5SLC2A1SLC5A6SLC5A5SLC6A2
Genes (7): SLC6A14, SLC6A2, SLC7A5, SLC2A1, SLC5A6, SLC5A5, SLC22A5
